Gene lists read by software from the paper's tables and supplementary files (Rummagene). Names were converted to human gene symbols, whatever the organism studied; row order is not kept.

Genes (5): MBD1, LTF, LTA, LMNA, POMT1
Column: 401_2025_2848_MOESM1_ESM.docx-0-Region_of_surgery

Paper: PMC11754316
